Paper: PMC8965707
Source: Rummagene, which extracts columns of genes from supplementary tables. Genes are given as human symbols even where the study used another organism, and not in the table's order.

Column: fonc-12-856988.nxml--Gene_symbol
Caption: biomarkers, we collected 20 previously published GC prognostic biomarkers through PubMed search (shown in **Table 2**)  Test the performance of previously reported prognostic biomarker candidates using OSgcHOXA5CAP2LAMA4MTBPRAI14SETD2NDRG4SPARCHOXB9DDCERCC1STAT3IGFBP7TIMP3KLK6NNMTATAD2CXCR3SMYD3S100A4
Genes (20): ATAD2, CAP2, CXCR3, DDC, ERCC1, HOXA5, HOXB9, IGFBP7, KLK6, LAMA4, MTBP, NDRG4, NNMT, RAI14, S100A4, SETD2, SMYD3, SPARC, STAT3, TIMP3
